Source: Rummagene, which extracts columns of genes from supplementary tables. Genes are given as human symbols even where the study used another organism, and not in the table's order.

Genes (33): AFF3 AGR2 AGR3 AR ART3 BCL11A CA12 CXXC5 DACH1 DNALI1 DSC2 ELF5 ERBB4 ESR1 FAM174B FBP1 FOXA1 FOXC1 GABRP GATA3 HORMAD1 INPP4B MLPH RHOB SCUBE2 SMIM14 SPDEF TBC1D9 TFF3 UGT8 VAV3 VGLL1 XBP1
Column: life-13-00422.nxml--Genes
Caption: 34 of which are consistent across five of the nine datasets (50%) (Figure 2, **Table 2**)  Differentially expressed genes present in 50% or more of the datasets analyzed. DEG: differentially expressed gene, DE: differentially expressedFOXA1AGR2CA12ESR1GATA3INPP4BMLPHTBC1D9AGR3ARDACH1DSC2FOXC1SPDEFTFF3VAV3XBP1DNALI1VGLL1GABRPAFF3ANKRD3OAART3BCL11ACXXC5ELF5ERBB4FAM174BFBP1RHOBSCUBE2UGT8HORMAD1SMIM14

Paper: PMC9965976
